Paper: PMC7214452
Source: Rummagene, which extracts columns of genes from supplementary tables. Genes are given as human symbols even where the study used another organism, and not in the table's order.

Column: 41408_2020_320_MOESM3_ESM.xlsx-Sheet1-Supplemental_Table_T3_Gene_list_for_the_M3P_mutation_panel_version_2
Caption: using the AllPrep DNA/RNA Kit (Qiagen #80204). We sequenced the entire coding regions of 1**3**  Supplemental Table T3
Genes (139): PSMA4, TRAF2, PSMG4, PSMD11, PSMC4, IGF1R, CXCR4, CCNT1, BTG1, PSMD5, DIS3, ATR, PSMA7, PSMC5, SP140, EIF2AK3, ATM, IKZF3, IL6, PRDM1, PSMC3IP, RIPK4, MYC, B2M, PSMB9, PSMD14, PSMC1, KDM6A, PSMD3, PSMB5, PSMB4, PIK3R1, PSMD2, PIM2, PSMB10, PSMG3, PSMC6, CD38, PSMF1, PSMA1, PIK3CG, TNFRSF21, TNFRSF13B, DDIT3, MAX, HSPA5, PSMC3, PSME1, RIPK1, BIRC3, NFKBIA, TRAF3, PSMA2, IKZF1, IL6ST, TLR4, PTPN11, MAFB, CUL4A, PSMB2, PSMD12, RB1, KRAS, AKT1, PSMB7, PSMA5, PSME4, CDKN2A, GRB2, PIM3, PSME3, PSMB3, NSD2, EGFR, CCND1, DUSP2, PSMC2, BRAF, PSMD10, PSMD4, PSMB6, MAF, NFKBIB, CDKN2C, ERN1, PSMB8, IL6R, FGFR3, NRAS, CDK4, ZFHX4, PSME2, IDH2, PSMA3, PSMA6, BIRC2, IDH1, IFNGR2, TENT5C, PSMD9, CDKN1B, AKT2, IDH3A, CRBN, SHC1, PSMA8, IRF4, MYD88, CUL4B, PSMD6, JAK2, TGFBR2, PSMD1, CARD11, STAT3, CYLD, RASA2, ACTG1, PSMG2, EGR1, NFKB2, AKT3, IFT54, TET2, PSMB1, ATF6, NR3C1, PSMD7, PSMG1, PIK3R2, TP53, CDK7, ATF4, XBP1, PIK3CA, PSMD13, PSMB11, PSMD8, PIM1
